Paper: PMC12523259
Gene lists read by software from the paper's tables and supplementary files (Rummagene). Names were converted to human gene symbols, whatever the organism studied; row order is not kept.

Column: cancers-17-03247.nxml-Table_1-Gene
Genes (19): BIRC3, CEBPB, CERS4, CSAG2, CYP3A4, ESR1, IL7, KISS1, LGALS1, MAST1, MDK, NFKBIA, PHGDH, SOD2, TMEM40, TNF, TRIB3, TRIM9, VEGFA
